Source: Rummagene, which extracts columns of genes from supplementary tables. Genes are given as human symbols even where the study used another organism, and not in the table's order.

Genes (7): PTEN TP53 MEN1 ATRX TSC2 DAXX PIK3CA
Column: v1.xml-Table_2-Gene

Paper: PMC3144496
